Gene lists read by software from the paper's tables and supplementary files (Rummagene). Names were converted to human gene symbols, whatever the organism studied; row order is not kept.

Genes (12): AKT1, BRCA1, BRCA2, ERBB2, ERBB3, ESR1, MDM2, NTRK1, NTRK3, PALB2, PIK3CA, PTEN
Column: ca9-88-641.nxml-Table_2-Variant; ca9-88-641.nxml-Table_2-Variant_1; ca9-88-641.nxml-Table_3-Variant; ca9-88-641-s006.xlsx-Supplementary_Table_2-Supplementary_Table_2_Details_of_alterations_in_actionable_genes

Genes (44): APC, ARAF, ARID5B, BARD1, CEBPA, DICER1, DNMT3B, EPHA5, ERBB2, ERCC4, EZH2, FANCA, FANCI, FAT1, FGFR3, FOXP1, GEN1, IFNGR1, IRS1, KDM5C, LATS2, MEN1, NAB2, NTRK3, PBRM1, PIK3C2G, PIK3CA, PMS1, PTCH1, PTPRS, RAD51C, RANBP2, RARA, RECQL4, RET, ROS1, SOX17, SPEN, SPTA1, STAG1, STAT5B, TP53, TSHR, ZFHX3
Column: ca9-88-641-s002.pdf-0-Early_late

Genes (46): ADGRA2, AKT3, ANKRD26, ARID1B, ARID2, ASXL1, ASXL2, BCOR, BLM, BRAF, BRCA2, CARD11, CDC73, CDH1, CHD4, CRKL, CUX1, EGFR, EPCAM, ERRFI1, FANCD2, FGFR2, GLI1, GRIN2A, H1-2, HSP90AA1, LRP1B, MAGI2, MET, MSH3, MST1, MTOR, NCOR1, NOTCH1, NOTCH4, PIK3C2B, PREX2, PTPRD, RB1, SETD2, SMARCA4, SPOP, STAT5A, TFE3, TP63, TSC2
Column: ca9-88-641-s002.pdf-1-TNFAIP3

Genes (46): AMER1, AR, CASP8, CD276, CDKN2B, CIC, CTNNB1, DNAJB1, DNMT1, EML4, ERBB4, FLI1, GABRA6, GNAQ, GNAS, GSK3B, HNF1A, IGF1R, JAK2, KAT6A, KDR, KIT, KMT2A, LATS1, MLH1, MSH2, MST1R, MUTYH, NUP93, PARP1, PIK3CD, PIK3CG, PIK3R1, PIK3R3, POLD1, PPARG, PRKDC, PTPRT, RPS6KB2, RUNX1T1, SF3B1, SH2B3, SHQ1, SMC1A, VEGFA, XIAP
Column: ca9-88-641-s002.pdf-2-NEGR1

Genes (24): ABL1, ARID1A, ATRX, CTCF, ERCC3, ESR1, GATA4, GATA6, H3C3, H3C4, HGF, ICOSLG, INPP4B, INSR, KDM6A, KEL, MSH6, NOTCH2, PALB2, PIK3CB, PLCG2, PRKN, RUNX1, TET2
Column: ca9-88-641-s002.pdf-3-PDCD1

Genes (5): ARID1B, FGF6, GATA6, JAK2, TFRC
Column: ca9-88-641-s006.xlsx-Supplementary_Table_1-Supplementary_Table_1_Significant_pairwise_mutational_co-occurrence_among_altered_genes

Paper: PMC12637152
